Source: Rummagene, which extracts columns of genes from supplementary tables. Genes are given as human symbols even where the study used another organism, and not in the table's order.

Genes (44): DLG4 DCK PPFIA4 PDPK1 L1CAM ITPR3 CDC20 MAD2L1 UQCR10 GSK3B CASK OPTN STIP1 ITGB2 AKAP13 ABL1 RACGAP1 TRAF6 DLD SNAP25 CS IVD SYNGAP1 SRC RAC1 ATP6V0B RHOC VEGFA FLNB PTEN GRM5 SPTAN1 TUBA1A CCT3 RAB5B NRAS CEP290 CYFIP2 GRIP1 GNAQ TLN1 BGN PRKACA AKT1
Column: 41467_2025_65490_MOESM6_ESM.xlsx-Signaling_Pathways-Not_DE_Proteins

Genes (67): ATP6V0B GRM5 VEGFA RHOA NDUFS7 ITSN2 INVS CALM1 NGEF SHANK3 ITGB2 RHOC TPM4 CDC20 UQCRH NF2 NUDC RAB27A APP WDR48 TPM1 WASL HRAS VAMP2 CHN2 DIAPH1 FLOT1 COX7B TLN1 SYNGAP1 GDI2 ATP6V0A1 CAMKK1 STIP1 MSN RAB5C ITGB1 ACLY PDPK1 CCT8 CDK5 LRRK2 CORO1C GOT1 PHB2 GRIN2B RGS14 ATP5F1D ABL1 WASF1 DCK SNAP25 ITPR1 CTNNB1 RAB8B HSD17B10 ATP6V0C AKAP9 FMR1 CCT3 DMD CEP290 HPSE2 SRC DLG4 TMOD3 PDHA1
Column: 41467_2025_65490_MOESM6_ESM.xlsx-GO_Terms-Not_DE_Proteins

Genes (57): LIMK1 DLGAP1 GNGT1 CREB1 GCG PLCB1 ACTR1A EPHB2 HSPA5 PRKAR1B PLCG1 DCC MAPK1 PRKCB ACTB MAPK8 ROBO2 NRN1 GABBR2 CACNA2D1 PAK1 GPHN PPP2R1A SNAP25 RAC1 PRKCA PIK3R1 CNTN4 NF1 CDH2 FYN CHN2 SOS1 DLG1 L1CAM GRM3 SRC PTK6 GABRQ KCNAB2 RGS14 CALM1 NRXN1 RAB3A PTK2 GRIN2B GFRA3 JUP EPHA10 BGN CTNNB1 DLG4 CREBBP PICK1 SH3KBP1 NRAS PRKAR1A
Column: 41467_2025_65490_MOESM9_ESM.xlsx-Sig_Pathways-non_Signif_Snw_Genes

Genes (66): YWHAZ HDAC4 NOS1 SLC18A3 DLG1 VPS35 SHANK3 PIK3R1 CYFIP1 GRIN2B SRC GRM1 RAB3A NTNG1 NRN1 RPS14 FYN RAC1 SH3GL2 FLT1 EPHA10 DLG4 PTK2 TSC1 SCN11A KCNAB2 MAPK14 HIP1R KCND2 CHN2 DLGAP1 ROBO3 CNTN4 STX1B APP ANXA1 KDR VAMP4 CDH2 KALRN WASL PPP1R9B CYFIP2 LIMK1 PRKAR1A CNTNAP2 MAPT CCNB1 ASIC1 PRNP SNAP25 RHOA RAB5B CACNG2 TNIK MYH10 MYH9 GABRQ LRP8 JUP AVP RAPGEF4 SLC6A4 EPHB2 CHRM2 BGN
Column: 41467_2025_65490_MOESM9_ESM.xlsx-GO_Terms-non_Signif_Snw_Genes

Genes (38): PPP1R9B PTPRA RAP1A PLCG1 ADCY8 PIK3R1 RET ODF2 SOS1 L1CAM CENPE RAB1A CASK GSK3B NUP107 HSP90AB1 NOS1 RAB3D IQGAP1 GLP1R CTNNB1 SCARB2 SRC DLG4 PRKACA AP2A1 RAB11A KCNAB2 ATP6V0A1 PPP2CA NCK2 ARHGEF7 DPYSL2 RAB8A UBC RAC1 DBNL RAB37
Column: 41467_2025_65490_MOESM10_ESM.xlsx-C2_C5_Represen_Synaptic_only-non_Signif_Snw_Genes

Genes (16): HDAC1 PIK3R1 MT-ND6 MUC5AC POMC APP TCF3 SDC2 MAPK1 RHOA SRC P4HB CTNNB1 THBS1 TGFB1 EP300
Column: 41467_2025_65490_MOESM10_ESM.xlsx-C2_C5_Represen_noSYN_only-non_Signif_Snw_Genes

Genes (17): EP300 NCK2 NOS1 L1CAM SRC TCF3 MT-ND6 MUC5AC MAPK1 SDC2 DLG4 THBS1 HDAC1 TGFB1 RHOA CASK POMC
Column: 41467_2025_65490_MOESM10_ESM.xlsx-Summary-non_Signif_Snw_Genes

Paper: PMC12647736
